Paper: PMC11304136
Gene lists read by software from the paper's tables and supplementary files (Rummagene). Names were converted to human gene symbols, whatever the organism studied; row order is not kept.

Column: tlcr-13-07-1505-supplementary.pdf-0-Aberrant_Oncogene
Genes (7): RET, ROS1, ALK, KRAS, BRAF, EGFR, MET
